Source: Rummagene, which extracts columns of genes from supplementary tables. Genes are given as human symbols even where the study used another organism, and not in the table's order.

Genes (17): RSAD1, NDST4, KCNQ3, SLC25A48, RBFOX3, YIPF7, ACSF2, RGS22, FRMD4A, GUF1, CLDN14, ACSL3, TBXAS1, KCNE4, SIM2, MOGAT1, GNPDA2
Column: 12864_2025_12360_MOESM4_ESM.xlsx-Regions-Unnamed_6

Genes (15): KCNE4, RSAD1, ACSF2, GUF1, SIM2, FRMD4A, KCNQ3, NDST4, ACSL3, GNPDA2, CLDN14, TBXAS1, RBFOX3, YIPF7, MOGAT1
Column: 12864_2025_12360_MOESM5_ESM.xlsx-BP-Unnamed_5

Genes (11): KCNE4, RSAD1, TBXAS1, GUF1, GNPDA2, SIM2, KCNQ3, MOGAT1, RBFOX3, ACSL3, NDST4
Column: 12864_2025_12360_MOESM5_ESM.xlsx-KEGG-Unnamed_5

Genes (11): GNPDA2, ACSF2, TBXAS1, RGS22, CLDN14, KCNQ3, RBFOX3, KCNE4, ACSL3, NDST4, MOGAT1
Column: 12864_2025_12360_MOESM5_ESM.xlsx-Reactome-Unnamed_5

Paper: PMC12751349
